Paper: PMC8478952
Source: Rummagene, which extracts columns of genes from supplementary tables. Genes are given as human symbols even where the study used another organism, and not in the table's order.

Column: 41598_2021_Article_98454.nxml--Normalized_precursor_intensity
Caption: observed a weak enrichment of genes encoding female overabundant proteins on chromosomes 7 and **2**  List of sex chromosome linked genes encoding proteins identified in cultured in vitro chicken PGCsTXNL1TXNTTC37TLN1TBCATARSSMNPTGR1NUP155IQGAP2HSDL2HINT2ERMP1DDX4AD012ZACO1ACAA2RPL17RPS6RPS23LOC430766/LOC107049323ISOC1HNRNPK/HNRNPKLELAVL2CLTAATP5IATP5A1Z/ATP5A1W
Genes (30): TF WDR1 SLC2A14 UBR4 PSMC2 EPRS1 DNAJC13 SNRPA1 SKIC3 YWHAH GEMIN5 TPD52L2 EIF4A2 TLN1 ORM1 HDLBP ACADSB OGDH BPIFB2 RAB39B DTYMK SERPINH1 PITRM1 PPME1 ERMP1 HUWE1 CDC37 SBNO1 MDN1 PSMA5

Column: 41598_2021_Article_98454.nxml--NCBI_gene_name
Genes (22): ERMP1 TXNL1 CLTA RPS6 DDX4 ISOC1 NUP155 HSDL2 HINT2 SKIC3 TBCA TLN1 ACO1 TARS1 ATP5ME RPL17 PTGR1 RPS23 TXN ACAA2 IQGAP2 ELAVL2

Column: 41598_2021_98454_MOESM3_ESM.xlsx-S2A-Unnamed_63
Caption: identified 1332 proteins with unique accession numbers distributed in 777 protein clusters (Supplementary Table **S2**)  Supplementary Information 3
Genes (716): HADH HSP90AB1 PSMD12 ACTG1 RPL35A LDHB RACK1 COPA AP2A2 M6PR HNRNPA2B1 SRSF1 VAPA MDN1 CDK1 QKI RPS23 PGRMC2 ERH TMCO1 TKT PMVK SEC61G RPL4 PSMC2 TRAP1 PRDX1 TARS1 DYNC1H1 FLNA GPX4 NTPCR KPNA4 PPCS ATP5PB CTNNA1 PSME3 TUBB CLTA GCDH TRAPPC3 ENAH PDCD5 APOO HNRNPM MTHFD1 YWHAB PDIA5 EIF3A IMMT TCP1 WDR1 RPS3A PARP1 SLC25A13 NIF3L1 RAB2B RAB11B PKM EIF3B ESD RPL7 AGA RPA1 RPS14 EIF5A2 LEMD2 CYRIB DIABLO HNRNPAB RPL35 RPS19 DYNLL2 PCBP2 NASP SNRNP200 RPS4X GEMIN5 CAPZA2 FASN RPL5 PSMA7 CAPZA1 SEC22B DPYSL2 CCT7 ATP5F1E NDUFA5 FKBP4 SNRPE UCHL3 PSMD11 CAP1 TPP2 GCAT RPS21 RPS25 RAB7A SELENOH CBR1 VIM RPL3 HBA1 SLC25A1 SKIC3 SAE1 PA2G4 PPID NEK9 HDLBP SNRPF EIF4G1 ENO1 ILF3 PPIL1 IGSF9 COPG2 RARS1 RPL14 GRSF1 HSPA2 CCT8 MTHFD1L PBDC1 UMPS DHRS4 C1QBP ABCE1 GLG1 PGLS CLTCL1 MAT2B DNAJC13 CSE1L PDIA4 ITGB1 SND1 DARS1 PDIA3 STX8 HSPA8 PHPT1 OGDH XPNPEP1 XPO7 EIF3F RAB5B PSMD13 RBX1 HNRNPUL2 UBE2M DND1 CLIC4 PGD ATP5MG P4HA2 DDX4 LARP7 NUP210 PSMD7 CNBP GSN RPL15 DCTN2 NDUFA11 CLTC CCT2 FKBP3 SPINK5 ORM1 SCAMP2 ACLY NUBP2 RPS16 UBE2N ERMP1 ACO1 RPS26 ATP5F1B USP5 NDUFS8 PFDN2 SKIC8 SRSF6 MCM5 ATP2A2 ERLIN2 CNDP2 CAD VDAC2 FUNDC2 PSMC3 ATIC LONP1 CFL2 MAPRE1 GLRX5 COX4I1 KARS1 EMC2 DAZL ACTN4 PTGR1 ATP5PO CAND1 NCAM1 ST13 COXFA4 RAB2A AP1M1 H1-10 VAPB UBE2K MYH9 PPP1CB PCNA ACAT2 BZW2 SAFB ISOC1 DLAT SBNO1 RAB11A BANF1 VMO1 ATP5F1C EMC1 RTN3 PC RPL11 ATOX1 RPL9 RAB4A SNRPD2 HSPA4L TLN2 ELAVL1 HMGB3 RPS12 NPM3 PYCR1 MAP2K2 NUTF2 PIWIL1 ALDH18A1 SPTBN1 XPO5 SOD1 MDH2 ALG12 UNG TBCD SART3 ACP1 PRDX3 STMN1 HSPA5 PHB2 USP9X RAB39B PRMT5 MMAB FARSB ACO2 LAMTOR1 ASNS FLNB HNRNPA0 P4HA1 KPNB1 PFDN1 HSD17B10 TPM3 ACTR3 BPIFB2 APOA1 PHGDH HNRNPH2 PTBP1 LYZ KPNA3 SET NSFL1C RPL12 EIF4A3 RPL38 VDAC3 HSPBP1 MPC2 ATP5PD PPIB COPS8 LANCL1 TXN YWHAZ CKAP4 PRPF19 HSPA4 RPL17 PDHA1 NDUFV1 GOT2 TPT1 LMAN2 DDX5 CHCHD6 ANXA2 LAP3 TOMM6 ARPC4 HNRNPR GLRX3 ACADSB ILF2 HNRNPU SEC13 P4HB ADH5 IGF2BP3 CRK NDUFS1 PSMA4 ATP5ME FDPS GAPDH CYB5R3 RPLP2 TXNDC17 EPRS1 RPAP1 COX7A2L CTSC YWHAE TOMM34 PHB1 GPI DDX1 ERP29 MMUT UBE2V2 HP1BP3 RUVBL1 MSH2 ATP6V1H PAICS DAZAP1 MAP4 TTLL12 PRPF8 SLC25A5 UQCRC2 CNOT1 AHCY FABP7 GCN1 FH YBX1 ERLIN1 POFUT1 ATP6V1E1 ARHGDIA SRSF3 ACAT1 DPYSL3 SRPRB ATP6V1G1 AARS1 PABPC1 DLD RPL31 CCT4 SERPINH1 PRPSAP1 STIP1 EEF1G ADSS2 ACTN1 EEF2 RPS2 DSTN EIF3L PCCB CIRBP ZAR1 BLMH DDX21 NDUFS3 FLNC USP14 NDUFA7 NUDT16L1 RPLP0 UGP2 TUBB3 RPL18A GNB1 PSMA5 TF PDIA6 HNRNPA3 SPINK7 FKBP1C CTPS1 PSMG1 VPS29 DAD1 NDUFB6 TRA2A CACYBP ETFA ANP32B PFN2 SGTA THRAP3 TUBB1 USO1 HSP90AA1 YWHAH PPME1 MRPS17 GART RPSA SLC25A6 RAN ARF4 EEF1A1 MT-CO2 DCTN1 RPL23 RPS27A TRAPPC5 MYH10 CSDE1 RPL7A GCLM RPS13 RHOA EIF4G3 YWHAQ ATP6V1B2 PSMD3 CCT6A DDX39B UGGT1 SEC23A EIF3M QDPR TUFM HSPD1 KTN1 MSN DRG1 PDCD6 PSMA3 TRMT1L EIF2S3 PGK1 RPL27A LDHA ATP1A2 LMNB2 RPS7 IDH2 EMC3 MCM4 TPR DNAJA4 ANXA11 EEF1B2 ACTR1A RPS11 MRPL12 RPL19 COX7A2 LIN28A LSM12 NDUFS6 TALDO1 GSTK1 RPS6 SUCLA2 HEBP1 RPS20 ADSL ALYREF RPS27L LIN7C ANP32E APEX1 RAB5A RAB18 EIF3H SOD2 PSMF1 ALAD CDC37 PSMA1 ATP6V1A RPS24 NDUFV2 RPS15A RPL6 SNU13 HADHA GDI2 PSMD6 NOP56 PRDX4 ELAVL2 RPL23A NPEPPS CARS1 DNAJC19 SUGT1 SNRPA1 PDXP RAB10 MRPL43 PSMC1 ACTB TUBAL3 DYNLRB1 MAGOH SCCPDH NDUFA8 BUD31 CHP1 DDOST EIF2S1 SLC2A14 TUBB6 TARDBP SKIC2 A2ML1 PSMB5 MVD RPL22 FUBP1 TLN1 MTCH2 COX5A NDUFB7 IMPDH2 PSMC6 GPX1 FSCN1 NUCLEOLIN RPS17 LRPPRC PFDN5 RAB1B RAC1 NPM1 EDC4 UBE2V1 MRPL28 HSPE1 IGF2BP1 GLUD1 CANX MATR3 VPS35 RPL26L1 ECH1 PFKP ALDH9A1 RPL27 PSMB2 AP1G1 UCHL1 VCP APRT SLIRP NOP58 SPCS3 PDHB PITRM1 PPIF RPL28 DUT EFTUD2 PMPCB NACA MACROH2A2 SLC25A11 VRK1 HSPA9 TSN VTN IARS1 RFC4 PSMB1 CCT5 PSMA2 PRDX6 SUCLG2 TPD52 DHX30 IDH3A SLC25A3 HYOU1 MLEC SCP2 VAMP3 ACAA2 ALDOC RDX BPNT1 ACAD9 ACADL GPC1 ATP2B1 EIF6 DECR1 EEF1A2 IPO5 TUBA1A PPA1 PTGR3 PPP1CA NUP160 OARD1 PGAM1 SF3B3 UQCRFS1 GNAI3 PSMD2 ATP6V1D MRPL18 RPL21 ERP44 UBA2 AKR1A1 NDUFA9 HSP90B1 SFPQ PSMD1 NUP155 RPS3 STK31 PEBP1 RCVRN RNH1 EIF4A2 RPL10A ACTG2 MRPS11 VAT1 RANBP1 KHSRP RPN2 PREP RPL13 PSPC1 CCT3 RPS28 HSD17B12 TXNL1 RPL30 WDR77 DDX3X OAT TBCA UCHL5 G3BP1 GOT1 RPL24 MDH1 GSPT1 TPM4 CYB5B NAPA RAB41 MCM6 MGST3 RPS8 YBX3 IQGAP2 RPN1 PRPS2 SARNP UPF1 CALR DHRS7 THOP1 MTX2 RPL8 EIF3E MRPS25 TPD52L2 RPLP1 EEF1D DHX15 RAB14 SH3BGRL ATP1A1 FUBP3 HSDL2 CAMLG AP1S2 ELAVL4 FARSA CTSD SRSF7 MGST1 OTUB1 SFXN1 NAA50 ETFDH PPIA PRMT8 RPS10 PPP2CA SSBP1 HMGB2 RPL36

Column: 41598_2021_98454_MOESM3_ESM.xlsx-S2C-Unnamed_64; 41598_2021_98454_MOESM6_ESM.xlsx-S3B-Unnamed_3
Caption: identified 1332 proteins with unique accession numbers distributed in 777 protein clusters (Supplementary Table **S2**)  Supplementary Information 3
Genes (102): DDX4 EPRS1 MPC2 PSMD2 THRAP3 EEF1A2 SNRPF PDHB HP1BP3 TXNL1 PTGR1 TPD52L2 MAP4 SF3B3 VAMP3 NCAM1 NUP155 KPNB1 HSDL2 ILF3 IPO5 OGDH UBE2V1 FLNB SKIC3 RPS17 TBCA PDXP GART TARS1 GSPT1 PRPF8 DCTN1 NDUFA5 MGST1 PCCB EIF4G1 SBNO1 SLC25A11 WDR1 GEMIN5 USP14 NUP160 ACO2 NDUFA11 DARS1 CARS1 ERMP1 MYH9 EDC4 ACO1 ATP2A2 LEMD2 KTN1 PC IQGAP2 FLNA NUP210 UCHL5 HYOU1 SLC2A14 SLIRP ATP5F1E ALG12 CLTCL1 PHB1 RPL14 ATP1A2 CFL2 MTHFD1L MDN1 PITRM1 UGGT1 ACAA2 TLN2 MDH2 TLN1 SARNP ATP1A1 DYNC1H1 TRMT1L CTSC TBCD HDLBP CAD IMMT SFPQ COX7A2L TXN EIF3A CNOT1 MTHFD1 DDX3X DNAJC13 ANXA11 DDX21 BLMH NDUFS1 GCN1 ATP2B1 FLNC LONP1

Column: 41598_2021_98454_MOESM3_ESM.xlsx-S2D-Unnamed_64
Caption: identified 1332 proteins with unique accession numbers distributed in 777 protein clusters (Supplementary Table **S2**)  Supplementary Information 3
Genes (94): BPIFB2 ENO1 MACROH2A2 RPN1 UBE2V2 CLIC4 RNH1 LANCL1 ORM1 DPYSL3 LIN28A SEC13 PRMT8 RPL17 SLC25A3 EIF3M VMO1 TCP1 CAPZA2 MAP2K2 COPS8 RAB14 LYZ CDC37 PSMA1 ERP44 PFDN2 PRPSAP1 YBX3 IGF2BP1 RAB4A EIF3H PSMC2 NOP58 ALDOC RPS11 DPYSL2 RAB11B GCLM PSMA7 PPP1CA RPS25 SNRPA1 HMGB2 RAB39B KPNA3 RPS23 UMPS RPS14 EIF4A3 H1-10 APEX1 VTN RANBP1 TPD52 PSMA5 SNRPE PRDX1 SUCLA2 VAPB PSME3 RAB11A YWHAZ ACTR3 LDHA APRT SPINK5 OARD1 SUCLG2 VAT1 PPID TF SPINK7 UCHL3 LIN7C PA2G4 PPME1 MVD TRAPPC3 PSMD12 SERPINH1 YWHAH ANP32E CRK CHCHD6 ACADSB SET RAB2B ALAD ADSS2 ILF2 SRPRB NIF3L1 EIF4A2

Column: 41598_2021_98454_MOESM2_ESM.docx-0-Gene_Name
Caption: pair. The sequences of primers used for cDNAs amplifications are presented in Supplementary Table **S1**  Supplementary Information 2
Genes (31): GAPDH NUP155 ORM1 DAZL MACROH2A2 TF VMO1 IGF2BP1 RPL30 SERPINH1 TLN1 ERMP1 DDX4 EEF1A1 PSMA7 SKIC3 SNRPA1 WDR1 NUP210 NANOG UCHL3 PRDM14 RPL15 SPINK7 BPIFB2 PPME1 SOX3 ACTB SPINK5 SOX2 COPS4

Column: 41598_2021_98454_MOESM6_ESM.xlsx-S3B-Unnamed_1
Caption: processes”, “regulation of RNA biosynthesis” and “regulation of RNA metabolism” (Fig. 3a; Supplementary Table **S5**)  Supplementary Information 6
Genes (713): FLNB SNRPD2 BZW2 NUCLEOLIN ATP5F1B ACO2 KARS1 RAC1 P4HA1 SNRPA1 RPLP1 RPL35A DCTN1 UQCRFS1 SART3 SERPINH1 HSP90AA1 FSCN1 RANBP1 LONP1 ATP6V1B2 NUDT16L1 TSN UBA2 APOA1 UQCRC2 RAB5A HNRNPM RPS25 CIRBP BPIFB2 ALAD IGF2BP1 CYB5B RPS20 COX4I1 YBX1 P4HA2 IMMT PGK1 HNRNPA2B1 RPL23 MAPRE1 ALDOC GPC1 CTNNA1 VAPA SLC25A13 RPL8 GOT1 ATP5ME CSE1L ETFA HADH FUBP1 ATP5MG GCAT WDR1 FKBP3 OARD1 ANP32E SNRPE CLTCL1 RAB2A PRMT8 VTN PFN2 MACROH2A2 PGD GPI KPNA4 NSFL1C AP1M1 EIF4A2 GPX4 PDXP PPA1 TUBA1A SRSF6 SLC25A5 TPD52L2 NDUFA7 RAB4A SRSF7 PSMD12 TPM4 ATP5PD PTGR3 AGA KPNB1 WDR77 PPIL1 RPL23A CDK1 MYH9 RDX RNH1 GNAI3 HMGB3 NUP210 NASP EDC4 PCNA MRPL12 ARPC4 NDUFS6 FUNDC2 PGRMC2 NDUFB7 HNRNPA0 RPL10A DYNC1H1 BANF1 PMPCB PDCD6 GAPDH ABCE1 EIF3M TLN1 SNU13 MRPS11 MCM6 MT-CO2 STIP1 IGF2BP3 PC RPN1 PFDN1 ENO1 RPS16 RPS15A SNRPF MDN1 RPL36 PGLS APEX1 PSMA4 PDIA5 HSPA4L COPS8 ACADSB SET UGP2 PYCR1 RPS6 PSMB1 RPS10 FKBP4 CCT7 SEC61G DDX21 NDUFA11 HNRNPU SARNP ALG12 EIF4G1 YWHAH PTBP1 COX7A2 HSPA5 VIM SFXN1 FLNC SEC22B SLC25A3 DAZAP1 TLN2 A2ML1 ILF3 SND1 RARS1 SRPRB PBDC1 RPS7 VAMP3 RPL7 PSMB2 TPR PSMD11 FDPS ENAH RPS17 ATP2A2 RAB7A COX7A2L FH TPT1 RAB14 HMGB2 SCAMP2 GLG1 MTCH2 STK31 PITRM1 SOD2 RPS2 OAT CNDP2 VMO1 RPS21 GPX1 COXFA4 SKIC3 RPL19 ERP44 RPL7A ELAVL1 ERP29 PSMD2 PFDN2 AP2A2 NUTF2 ZAR1 TUBAL3 ACTN1 RPL27A QDPR PRDX1 SUGT1 ALYREF RAB11B EIF4G3 LIN28A TALDO1 DECR1 COX5A USP14 DDX1 RAB1B DPYSL2 EEF1B2 AHCY HP1BP3 DLAT TMCO1 ERLIN1 MRPS17 ACTN4 NUP155 HSP90B1 NDUFA8 MTHFD1 ORM1 EIF3E SEC13 PSPC1 CLIC4 RPL27 TUFM SPCS3 EMC2 SLIRP GDI2 HNRNPH2 HSPBP1 NDUFB6 GSPT1 VPS29 DAZL NDUFA9 RPL22 IDH3A CRK ATP5F1E RAB41 NEK9 ATP5PB EEF1G RPS27L COPG2 RPL21 PTGR1 ERMP1 ANXA2 ARHGDIA GSN PSMA1 HSD17B12 EIF2S3 HSD17B10 GCDH UCHL3 LMAN2 HSP90AB1 YWHAB RPL38 RPL18A PPIA ADSS2 NPEPPS VDAC2 DHRS7 TUBB3 HBA1 LRPPRC CCT6A MTHFD1L CCT8 PDIA4 HYOU1 CCT4 MRPL43 ATP5F1C PDIA6 TPM3 CHCHD6 PSMA7 MCM5 LSM12 PKM RPL13 NDUFS1 CCT5 EFTUD2 PSMA5 SKIC2 RPL4 RPL5 UGGT1 TRA2A FARSB ACTB HNRNPA3 RPL14 PRDX4 TCP1 PHB2 EIF6 PDHB RPN2 ATP2B1 CAMLG UMPS ECH1 MPC2 NDUFA5 C1QBP APOO DLD EPRS1 PRDX3 PPIB OGDH ITGB1 TBCA KTN1 ACAA2 PSMD7 MRPL18 EIF3F MSN MRPL28 RCVRN MDH1 MMAB PSMB5 ATOX1 RBX1 DYNLRB1 PGAM1 UNG PA2G4 NTPCR IPO5 HSPE1 NACA TRAPPC3 PRDX6 RPL31 MLEC NAA50 LYZ ACAT2 RPS12 CAPZA2 ARF4 P4HB ACP1 CALR ATP1A1 SLC25A6 VDAC3 LARP7 PABPC1 EEF1D NDUFV2 RPS24 PPID YBX3 PDCD5 PSMA3 SBNO1 SKIC8 TUBB6 IMPDH2 TF MGST3 DHX15 RPL3 USP9X RPL11 PRMT5 PSMC3 ACADL PRPF8 IGSF9 MMUT BPNT1 SCP2 FARSA KHSRP CNBP AP1S2 PHB1 SUCLA2 EEF1A2 RPS3 LAMTOR1 GLRX3 PRPF19 FKBP1C PSMA2 PDIA3 VRK1 RPL35 GCLM TXN PSMD13 RPS19 CBR1 NOP58 RUVBL1 PEBP1 RPS8 EIF2S1 FUBP3 PHPT1 DAD1 MAP4 LAP3 RPL24 PCBP2 PHGDH ATP1A2 HSPA4 PPCS SAFB NDUFS3 HSDL2 GLRX5 RAB11A CANX DNAJC13 SEC23A DNAJC19 OTUB1 PARP1 SOD1 M6PR PREP ILF2 UCHL1 KPNA3 SRSF1 EIF3B CCT2 DYNLL2 CAPZA1 VAPB RAN PFKP VCP SLC25A1 USO1 ATP5PO ST13 RPL6 UCHL5 ERH NPM3 USP5 NUP160 TPD52 PPP1CA PFDN5 TRAPPC5 MVD AP1G1 ACTR1A TXNL1 RPS14 UBE2K NCAM1 YWHAE IDH2 SAE1 ALDH9A1 AARS1 DARS1 H1-10 CLTC RAB5B AKR1A1 GRSF1 CAD TRAP1 DND1 MSH2 NOP56 HSPD1 SLC2A14 PRPS2 MAT2B COPA RPL9 HSPA8 NDUFV1 UBE2V1 RPS3A HSPA9 HEBP1 PSMF1 LEMD2 ACO1 THOP1 FLNA MCM4 CCT3 RPS13 RPL28 EIF3L TTLL12 RPLP0 CKAP4 CYRIB ETFDH CAND1 CAP1 VAT1 SFPQ PIWIL1 TOMM6 PRPSAP1 HNRNPUL2 IQGAP2 DHX30 ACLY EIF3A DDX4 DPYSL3 RPAP1 SF3B3 SGTA PSMD6 CSDE1 EMC1 DDX5 MTX2 CLTA MDH2 ELAVL2 TARDBP ANP32B LIN7C PSME3 PCCB BUD31 CTPS1 ADH5 RACK1 NAPA RPA1 DIABLO GOT2 PPME1 LMNB2 PSMC6 MAP2K2 MAGOH ATP6V1A UBE2M PPP2CA CARS1 IARS1 LDHA SH3BGRL ALDH18A1 HSPA2 NUBP2 GEMIN5 ISOC1 XPNPEP1 UBE2N RPL17 NPM1 UBE2V2 ERLIN2 PAICS ASNS APRT DDOST ATP6V1E1 MYH10 GCN1 HNRNPR ELAVL4 ANXA11 MGST1 DRG1 NDUFS8 EIF5A2 TUBB1 GLUD1 EIF3H SLC25A11 BLMH XPO5 ADSL ACTG1 YWHAZ NIF3L1 FABP7 RPS23 EIF4A3 PSMC1 RPS11 CTSC PSMD3 RPS26 RPLP2 LANCL1 DDX3X PSMG1 TXNDC17 CHP1 SRSF3 RPS28 UPF1 MATR3 RAB2B SNRNP200 QKI RPL26L1 DUT YWHAQ RPL12 POFUT1 EEF2 TKT TOMM34 THRAP3 ACTR3 STMN1 ACAT1 DCTN2 RAB18 CACYBP PSMD1 RPL15 ATP6V1H TUBB PMVK EMC3 SCCPDH ACAD9 CFL2 PPIF PPP1CB RAB10 DHRS4 RPSA CTSD RPL30 RFC4 TRMT1L GSTK1 PDHA1 TPP2 DNAJA4 SELENOH SSBP1 RPS4X RHOA SUCLG2 ATP6V1G1 ACTG2 STX8 MRPS25 FASN GART ATP6V1D RTN3 CNOT1 G3BP1 RPS27A ATIC LDHB DSTN TBCD XPO7 HDLBP RAB39B GNB1 CDC37 HADHA PSMC2 EEF1A1 CYB5R3 SPTBN1 ESD HNRNPAB VPS35 TARS1

Column: 41598_2021_98454_MOESM6_ESM.xlsx-S3B-Unnamed_5
Caption: processes”, “regulation of RNA biosynthesis” and “regulation of RNA metabolism” (Fig. 3a; Supplementary Table **S5**)  Supplementary Information 6
Genes (91): KPNA3 ALAD OARD1 TCP1 UCHL3 RAB2B PSMD12 ACADSB TF YBX3 ACTR3 HMGB2 RAB14 TPD52 ERP44 VMO1 LIN7C APEX1 CAPZA2 EIF3H SET EIF4A3 CDC37 LIN28A RPL17 PPME1 PSME3 RAB4A CLIC4 ILF2 SEC13 ADSS2 PSMA1 ANP32E SUCLA2 COPS8 RPN1 LYZ SERPINH1 PA2G4 NIF3L1 YWHAH PSMA7 MVD UBE2V2 LDHA VTN PSMC2 RNH1 PRPSAP1 PSMA5 PRMT8 APRT VAPB RAB11B PFDN2 MACROH2A2 UMPS LANCL1 ORM1 CHCHD6 RPS25 RPS14 MAP2K2 SRPRB RPS11 ALDOC H1-10 IGF2BP1 EIF4A2 PPP1CA SUCLG2 NOP58 RAB39B SLC25A3 GCLM TRAPPC3 DPYSL2 BPIFB2 VAT1 CRK RAB11A DPYSL3 PRDX1 SNRPE PPID YWHAZ SNRPA1 EIF3M ENO1 RANBP1
